Paper: PMC10268361
Source: Rummagene, which extracts columns of genes from supplementary tables. Genes are given as human symbols even where the study used another organism, and not in the table's order.

Column: 12920_2023_1549_MOESM2_ESM.xlsx-Table_S1-Unnamed_1
Caption: (*, deafness-causing genes, the complete list of deafness-causing genes is available in supplementary table **S1**)  Additional file 2: Table S1: OtoSCOPE v9 genes and cluster-defining genes of SV cells. The list is ordered by the area under the ROC curve (AUC) classifier. AD: autosomal dominant, AR: autosomal recessive. IMC: intermediate cell, MC: marginal cell, RC: root cell, SC: spindle cell
Genes (88): HOXB1, GATA3, ROR1, COCH, CEACAM16, SLC26A4, BDP1, PEX6, ILDR1, EPS8, KCNQ1, P2RX2, POLR1D, HGF, MARVELD2, TJP2, SLC4A11, WFS1, EYA4, CLDN9, PPIP5K2, CLDN14, LMX1A, COL4A5, MYH14, PAX3, GAB1, LRP2, MET, MYO6, KMT2D, S1PR2, TUBB4B, SLC26A5, SOX10, CD164, TMPRSS3, FGFR1, LOXHD1, KCNJ10, CISD2, PDE1C, GREB1L, CIB2, ACTB, GJB6, COL11A2, TMC1, FGFR2, SLC22A4, SIX1, TBX1, KCNE1, NR2F1, CLPP, GPSM2, GJB2, OTOGL, ESRRB, RAI1, EDNRB, COL9A1, EPS8L2, OTOA, TCOF1, SLC19A2, MITF, TRRAP, COL9A3, CCDC50, SPNS2, BSND, USH1C, SEMA3E, MCM2, MASP1, SMPX, ATP2B2, ACTG1, LARS2, TBC1D24, GRHL2, MPZL2, CACNA1D, DMXL2, DNMT1, SYNE4, PLS1
